Paper: PMC8070511
Source: Rummagene, which extracts columns of genes from supplementary tables. Genes are given as human symbols even where the study used another organism, and not in the table's order.

Column: jcm-10-01658.nxml--A; jcm-10-01658.nxml--A_Advanced_OSCC_Stages
Caption: the likelihood to indicate advanced disease higher than 70% (p = 0.76, 0.77, respectively) (**Table 5**)  Conditional concentration ranges of salivary cytokines (pg/mL) that maximize the probability of association with (A) advanced OSCC and (B) the presence of neck metastases in OSCC patients (early + advanced stages)IL-1αIL-6IP-10MCP-1TNF-αHCC-1PF-4B Neck Metastases (NM)
Genes (5): CCL14 CCL2 CXCL10 IL6 PF4
